Paper: PMC3996531
Source: Rummagene, which extracts columns of genes from supplementary tables. Genes are given as human symbols even where the study used another organism, and not in the table's order.

Column: ncomms4644.nxml--Pseudogene; ncomms4644-s2.xlsx-Supplementary_Data_1-Pseudogene
Caption: 14 out of 629 primary cases and 3 out of 31 cell lines sequenced (**Table 1**)  Somatic pseudogenes identified across 660 cancer samplesATP11BANLNKTN1UBAP2LMYBL2AKR1C3APPCD55CENPFDDX46PSAPS100A11FMO3HDAC1HDDC2ODC1GOT1AKR1C1MYH9RCOR1TSPAN6FOPNLFNTAKRT14ARHGEF9HNRNPDSLC12A1POF1BMRPL11CASTARF4CSDE1THUMPD2COBLSEP15KRT6AKIF18AC9orf41PTPN12IBTKARPC5
Genes (41): AKR1C1, AKR1C3, ANLN, APP, ARF4, ARHGEF9, ARPC5, ATP11B, CARNMT1, CAST, CD55, CENPF, CEP20, COBL, CSDE1, DDX46, FMO3, FNTA, GOT1, HDAC1, HDDC2, HNRNPD, IBTK, KIF18A, KRT14, KRT6A, KTN1, MRPL11, MYBL2, MYH9, ODC1, POF1B, PSAP, PTPN12, RCOR1, S100A11, SELENOF, SLC12A1, THUMPD2, TSPAN6, UBAP2L
